Paper: PMC2832209
Source: Rummagene, which extracts columns of genes from supplementary tables. Genes are given as human symbols even where the study used another organism, and not in the table's order.

Column: v1.xml-Table_I-Haplotype
Genes (5): KRT1, KRT3, KRT4, KRT5, KRT7
